Source: Rummagene, which extracts columns of genes from supplementary tables. Genes are given as human symbols even where the study used another organism, and not in the table's order.

Genes (15): KLRB1 BTLA TNFRSF9 TNFRSF4 NCAM1 CD14 CD8A CD27 PDCD1 CD28 IL7R CD19 SELL ICOS CD4
Column: sciadv.adv9650_sm.pdf-0-Specificity

Genes (11): CD5 NCAM1 IL7R CD4 KLRD1 LAMP1 IL3RA CD34 CD14 CD19 CD8A
Column: sciadv.adv9650_sm.pdf-1-Antigen

Paper: PMC12333686
